Gene lists read by software from the paper's tables and supplementary files (Rummagene). Names were converted to human gene symbols, whatever the organism studied; row order is not kept.

Genes (13): MT-ND4, MT-ND2, MT-CO1, MT-ND3, MT-CO2, MT-ND6, MT-CYB, MT-ND4L, MT-CO3, MT-ATP6, MT-ND5, MT-ATP8, MT-ND1
Column: 12862_2024_2235_MOESM7_ESM.xlsx-AMAS_summary_intraspecific-Gene; 12862_2024_2235_MOESM7_ESM.xlsx-sum_of_variable_sites-Gene; 12862_2024_2235_MOESM8_ESM.xlsx-GenBank_TyloVarSites-Unnamed_0; 12862_2024_2235_MOESM9_ESM.xlsx-GenBank_TyloVarSites-Unnamed_0

Paper: PMC11000327
